Paper: PMC13551041
Source: Rummagene, which extracts columns of genes from supplementary tables. Genes are given as human symbols even where the study used another organism, and not in the table's order.

Column: zcag020_supplemental_file.pdf-3-Gene
Genes (12): FAS, TP53, POU5F1, BAX, HEY1, CDKN1B, PROM1, NANOG, RPL32, HES1, CDKN1A, NOTCH3
